Paper: PMC3743947
Source: Rummagene, which extracts columns of genes from supplementary tables. Genes are given as human symbols even where the study used another organism, and not in the table's order.

Column: v1.xml-Table_2-Gene_name
Genes (14): AIMP1 ALCAM ASS1 ATM FCGRT FERMT2 FGFR4 GSTA4 HDAC3 NEK2 NR3C1 PDGFRA RAN SPARC

Column: v1.xml-Table_3-Gene_name
Genes (14): ASS1 ATM FERMT2 FGFR4 HLA-DQB1 HNRNPM JUND MYB MYLK NF1 PDGFRA PPP3CA SPARC ZNF536
